Source: Rummagene, which extracts columns of genes from supplementary tables. Genes are given as human symbols even where the study used another organism, and not in the table's order.

Genes (10): BIRC5 CDC45 CDC6 MELK CEP55 DLGAP5 TPX2 CDK1 TTK AURKA
Column: bsr-41-bsr20204148.nxml--Gene_symbol
Caption: genes were selected: CDK1, DLGAP5, AURKA, TPX2, TTK, MELK, CDC45, CEP55, CDC6, and DIRC5 (**Table 3**)  Top ten hub genes with higher degree of connectivityCDK1DLGAP5AURKATPX2TTKMELKCDC45CEP55CDC6BIRC5

Paper: PMC8164109
